Paper: PMC12732240
Source: Rummagene, which extracts columns of genes from supplementary tables. Genes are given as human symbols even where the study used another organism, and not in the table's order.

Column: curroncol-32-00661.nxml-Table_5-Gene
Genes (18): TNFRSF10B, PTEN, PARP2, SLC38A1, DFFA, RRM2, SOD1, ATF4, MAPK3, SMAD4, PEMT, TYMS, GSK3B, SHMT1, FAS, BUB3, CDKN1A, NQO1

Column: curroncol-32-00661.nxml-Table_6-Gene_Symbol
Genes (7): NQO1, GSK3B, SMAD4, TNFRSF10B, BUB3, TYMS, DFFA
